Paper: PMC7306146
Source: Rummagene, which extracts columns of genes from supplementary tables. Genes are given as human symbols even where the study used another organism, and not in the table's order.

Column: 12944_2020_Article_1309.nxml--Gene
Caption: using TRIzol (Invitrogen,Carlsbad, CA), according to the manufacturer’s instructions. RNA was electrophoresed on a 2**1**  Sequences of primers used to amplify the indicated genes for qRT-PCR measurement of RNA levels in treated cellsAPOA1APOC3ApoA4ApoB100LDLRHMGCRSREBF2GAPDHTBP
Genes (7): APOC3, SREBF2, GAPDH, HMGCR, APOA1, LDLR, TBP
